Gene lists read by software from the paper's tables and supplementary files (Rummagene). Names were converted to human gene symbols, whatever the organism studied; row order is not kept.

Genes (2334): IKBIP VCAN MMAB B4GAT1 DUSP3 GALE TNS1 PPP1R37 SMIM3 HMOX1 CNDP2 BNIP3L MPST TMEM9 AP2A1 H2AJ VARS1 RPS11 SLX9 ACY3 HPRT1 PSMG3 CCDC198 LPP MANBAL MED13L TRAM1 RIF1 PI3 PLEKHA5 AP2M1 SAFB2 KCTD3 YWHAE SLC50A1 CPE FLAD1 SKIC8 ARRDC4 HYI TSPAN9 CRACR2B NHERF1 TOMM20 CNPY2 SLC35B2 PYGL ZNF511 ZC3H15 DYNLRB1 GADD45A POLR2H AKAP12 ATP5PO MAP3K21 STRADB TRIM44 ITM2B IRF7 MRPS34 CISD1 TSPAN12 UFM1 UROD TFRC SMS FAM13A PLEKHB1 MAP1LC3A STOML2 CD9 GNAS TMED1 ATP6V0A1 SDHD EEF1B2 LIF COA8 SDSL XPO1 GBE1 GDF15 MZT2B COMMD4 RPLP0 DZIP1 RPL26 PARD6B SERPING1 RHBDD2 DNAJB9 ARSL SHTN1 GANAB BET1 SLC25A29 CAV1 EIF4G1 STC2 VEPH1 ADAM9 SEC31A CXXC5 LAGE3 MRPL27 SEMA4B CCL2 MAP1LC3B MAT2A UBR4 FKBP10 EPB41 RPS23 PSAT1 PCSK6 GOT1 TGM2 CARD10 YIPF2 DNAJC10 B3GNT3 RPL4 TSC22D1 TRIM28 TMSB10 EDN1 CD24 SORD MCL1 DCDC2 TPM1 CWC15 TOR1AIP2 CCDC74A HMGN2 PDZK1 CLDN2 HSPB8 SLCO4A1 FAT1 PPP1R1A G3BP1 FAM174B SLC39A1 SHH LGALS4 EIF3F VEZT MRPL20 LXN TP53I3 OLFM2 BDP1 RPL6 GLRX PRDX4 IMMP2L AFDN SLC15A4 INSIG2 SND1 SF1 PDGFA EIF3J TMEM220 PLPP2 PLIN2 NNMT RPL11 PDLIM1 NUPR1 CCT4 MICOS10 RUNX1 NPR1 ANKRD37 VPS72 SUN1 MRPS2 WDR83OS SPAG9 EEF1E1 TRIM7 NOL3 HSD3B7 COQ9 NDUFA8 PIH1D1 SRI FKBP9 CRYL1 IFT38 NCBP3 MCFD2 RPL23A METTL27 GLUD1 TLR3 PDGFRL TOMM34 ASRGL1 ASS1 RPL35 SREK1 TSEN34 GPX3 EIF3L SLC2A4RG CCT5 TRA2A LGALS1 ERICH1 SON YIPF3 KCNJ16 PSMA2 POLR2L HPN RPS12 LAMTOR2 ZNF33A COXFA4L2 ISOC2 ZNF593 ATP5F1D SST BTBD16 ATF6B CD63 RFXANK TRIM47 ESD TMED3 L1CAM SFN DPY30 NOP10 VAV3 NPEPL1 RPS4X OPN3 B4GALT5 SBDS INHA SINHCAF PSMA1 TARS1 CA12 WFDC2 VDAC1 MIDN EIF6 SUGP2 BIRC6 PDXK MT2A RUSC1 PSMD4 DAP3 IFI16 RHOBTB1 RTN3 CYP1B1 DEFB1 SMIM30 NDUFC1 CSNK1D IFTAP POP7 OBSCN NT5C3A PDAP1 SEC22B COX6A1 PTOV1 GOLM1 SPAG4 PRKAB1 SERPINA1 PFDN1 CHCHD6 TMEM161A NME1 ADAM10 COPB2 ARL3 BRI3 ORMDL2 SPART RPS27L ECI1 MRPS33 SYPL1 CEP15 SLC40A1 TMPRSS3 DCTPP1 TSEN15 UBE2D2 PAX8 CSE1L MORF4L2 ENO2 CDK18 TAOK1 TTC1 TMEM139 TTC32 SLC25A1 HSF4 GAPDH MRPL15 NDUFS7 MYO6 EGLN1 ASPHD2 RAB3IP DUT NDUFV1 GALNT14 RAB34 S100A11 SCCPDH KRT8 IGFBP4 TSPAN18 FNDC3B PTBP1 MACC1 ACTG1 PGLS CLU PEBP1 AKR7A2 PRKCSH DARS1 EI24 TRAPPC4 ABCC3 MTIF3 PHLDA3 LRRC75A SLC38A1 SGK2 SLC39A14 TMED2 TSPAN3 N4BP2L2 ADSS1 C11orf96 DCPH1 CTSA ECI2 AIFM1 GOLGB1 SFXN4 RBPMS EIF5A ADIRF EBPL SLC25A36 DLG5 FOLR1 PLSCR1 MCRIP2 CDK7 TMEM106C MAP9 ECH1 LMAN2 TIMM9 CTTN MYO9A DERA SEPHS2 TMEM238 NUDT14 ERBB3 RPSA BANF1 ANXA4 CAMTA1 TMEM18 RPS21 FAM133B TP53I13 LUC7L3 NDUFA6 NDUFS2 CHD6 PPA1 PEDS1 GATAD1 CUX1 RAB7A ALPK2 MTR SPX DUSP23 LSM4 BCL2L1 OSMR POLR2J MECOM DPP7 HELZ NDUFB11 RNF181 RPL22 SEC61G OSTC C19orf81 ENTREP3 DNAH11 SERPINB1 UQCC3 GTPBP4 DYNC2I2 HNRNPA2B1 PLOD3 PAFAH1B3 IFT43 SLC16A4 FARP1 ECHDC3 KDELR1 EFNA5 STC1 SKIC3 CTTNBP2 CTSL MED10 PTMS COA6 CIRBP PFKL PKIG TXNDC17 FAM3C AEBP1 PLAU SPIRE1 SYNGR2 TNIP1 TRIB3 SDF2L1 IRF2BP2 MYO7B BCKDK NDUFB7 CAMLG SQOR KLF10 KCNK3 NDUFS3 SEC11C TMT1B SYTL2 MAP3K2 CLEC4E WDR54 HIGD1A TMEM98 NFIB NKD2 NELFCD OGA SLC38A10 EPCAM TRAPPC2L DLK2 CDH1 SEMA5B RPN2 DDX3Y CHPF BICC1 OS9 TAPBP NDUFS8 SLPI CFH LRPPRC DERL2 PHB1 TOR3A KANSL1 FZD1 RDH10 PDLIM4 SPINK1 CCS ADIPOR1 LSM7 SEMA3B CRYAB TAF10 KMO DPP4 PSMB5 RAB13 ZNF358 RPS13 AMN THSD4 MRPL14 RBP5 POU3F3 STARD10 DUSP15 CBR1 PLEKHH2 ASH1L WASL TMEM167A PCBP1 GPX8 DEGS1 TMEM97 DYNLL1 MRPS11 PCYOX1 GTF2I GCAT IPO5 APEX1 MAP3K13 GSTO1 NPM1 CLTA NDUFS5 CAPN12 GTF3A NDUFA1 TMEM176B SFPQ MTX1 UNC50 FAM50A FABP7 TIPARP ENPP3 PSMB4 PTGES3 EPDR1 DGUOK PNKD FAAP20 GHITM ZNF395 AP1S3 VEGFA PCP4 HILPDA SDHA SHMT1 RPS26 GINM1 SMIM1 APOL1 CD46 USH1C AKIP1 GOLM2 ADI1 BUD31 TRMT112 PDCD2 POLM ATOX1 SLC25A23 COL18A1 TIMP1 BSG ZMYM2 BEX3 ITGA3 NIT2 IER2 COPS2 SERPINB6 SAP18 FMN1 HSD17B14 ASPHD1 HOXA9 HOOK1 RBM33 DDT DENND2B MT1F BLVRB RCN2 NDUFA9 SLC7A7 MVP SPINT1 PSMC5 VIM TNNT1 C12orf57 MPHOSPH8 LPIN3 PISD FGD5 ALDH9A1 RND3 RTCB MTCH1 STAU1 NR2F1 RNASET2 TNNI3 CCL20 SHMT2 SSR3 ZFP36 LETMD1 ATP5MJ STT3A S100A13 CYS1 LAMB1 NUCB2 LYPLAL1 COX6C ID4 BAZ2B TCEA2 YIF1A KISS1R TRIM38 SDC4 KHDC4 RPL19 TMEM59 NDUFC2 TMEM106B LEPROT KLHDC9 RNH1 HSBP1L1 RAB6B RRBP1 CHMP2A RPL36AL HK2 ATG16L1 PDHA1 PTGR1 TOMM22 SCYL1 CETN2 CALY SPG21 ZNF33B IFI27 FDXR CLYBL RPS8 SNX21 RETREG1 PGM3 RPL18A RHOD IFITM3 CLTRN SSR1 LGI4 NACA FLOT1 NEFL SORCS3 NSMCE1 MT1E RPS24 ACMSD DNAJB11 MTHFD2L CALU GCHFR CCNG1 RPS28 LMO1 OCIAD2 FAM20C HNMT CLDN3 SOCS3 ARHGAP42 SERPINE2 ZDHHC4 BBOX1 FAM43A SNU13 RAN HINT1 PRXL2A RB1CC1 CDHR5 GNG11 TBCA ATP5PF PRRG4 KSR1 LAMP2 CLDN1 NDUFA11 MAOB TMEM120A ALKAL2 PERP CHORDC1 TSPO RAE1 GAMT ZBTB44 TMEM91 BCAP31 ETS2 MGAT4B CD55 CNOT11 PHACTR3 SLC6A13 INTS3 RPN1 CHPT1 TCEAL9 UBE3A NOTCH2 PPP2R3A RETREG2 DUSP1 COPA FXYD1 MPV17 RPP25 BZW2 RRAGA SGCB HSP90AB1 EIF4EBP1 MRPL17 AP1M2 SRPRB WFDC3 CXCL16 MLLT6 TMT1A LMNA NDUFB3 VAT1 NRIP1 SNRPE PSMB7 RPL5 TRADD COX7B METTL9 PLK2 IMP3 NEU1 LSR PIGT TNFRSF1A G6PD SEC61A1 EEF1A1 VPS13A NCSTN DNASE2 SGCE NSD1 COXFA4L3 TCEAL8 BEX2 PCNX2 PABPN1 ADPRS EIF1 QSOX1 TNFAIP6 MRPL37 COMTD1 SYNPO ATM ATP5F1C AKR1B1 DENND10 MDK PSMB6 HSPH1 ACOT13 ATP5MC2 PAM ATXN2 RRAGD CFI ERFE EID1 DHRS4L2 HSPD1 AIMP2 FUNDC2 PDIA3 TMEM259 NDUFB6 VPS25 FGB H2BC5 KDELR2 MAOA ZKSCAN1 CLNS1A MLF1 WSB1 TSR3 LGALS3BP ANAPC11 CPNE1 RPL36A MSRB2 PPIA TMEM92 TMEM14B LAMC1 CNN3 CSNK2B MSLN F12 UBXN6 C3 PSMB1 COL8A1 HDLBP CD70 MRPS35 CP EMX2 LSM2 GSDME RPL9 COPZ1 PPIC RPS17 OSBPL1A PLOD2 PHPT1 RBBP8 FBL GTF2H5 FBXO22 WASHC4 PAIP1 POLR2C GOLGA6L7 TUBB2B SLC7A2 ANGPTL4 RNF5 ISG20 KRT19 KGD4 VAMP8 ILF2 CIB1 UQCRFS1 ENO1 SBSPON TMEM140 RPS15A ZNF37A CYCS SLC17A3 SCAMP3 CYC1 KMT2C CANX LDHA RHPN2 TNFRSF12A MME GSTM3 ATG12 NABP2 RPL31 HCFC1R1 CHCHD1 QPCT WDR13 MXRA5 HPS4 ZNF83 ECSIT RAB32 SLC38A2 TMEM37 SPAG7 PTPA INTS6 ZNF318 CA9 LGALS2 AKR1A1 TMEM150A JTB IPO7 NEK6 AKT3 RBM47 RNF7 CDC42EP5 AFF4 RBM39 NHLRC3 UQCR11 H4C3 NT5DC1 PFKFB3 FADS1 NECAB3 DTD1 SSR4 LARS1 CREBZF GLRX3 APH1A ATP5F1B ATIC ARL2 CIAO2B ALG3 SOX9 XRCC6 RARRES1 RPL3 YPEL2 CIB2 SLC37A4 RPLP1 CDCA2 LAMB3 NFIL3 PCBD1 PHF3 HOOK2 TRIO PRDX5 PDIA4 MRPL34 EGFL7 DNALI1 PRELID3B TUSC3 COPRS IGFBP3 PDIA6 LARP1 CEBPD SELENOW BIRC3 PLAGL1 SLC25A6 INAVA SAP30 FIS1 PRAME ADAR WNT5A UGCG ATP5IF1 MRPS6 FXYD2 HAAO ALDOA BDH2 PIGX NMB CCT8 FOXP2 ATP5MG MBOAT7 RAI14 TOM1L1 SNAPIN TMEM208 MRPS23 UGT2A3 UBE2Z SEMA6A RHEB FLG FHL2 ENAH MAPK8IP2 CRLS1 DDX3X CHD1L UBE2E3 WDR18 CEBPB YBX3 UQCRQ CD40 MRPS21 APLP2 CALM3 PPCS NFE2L1 COMMD6 UPK1B NUCB1 CXCL14 SMPDL3A TPI1 IMPDH2 RXYLT1 NFIC H2AC6 BUD23 ARHGAP29 HSPA12A EFEMP1 COX20 MRPL24 CHLSN MPI DOK5 MRPL12 PTPRR SCAF11 CLDN10 LAPTM4B MGST1 FAM162A CCNI RCN1 TMBIM6 RPS4Y1 NECTIN2 STAT1 FIBCD1 SNX3 POGZ CCNL2 MXI1 ARL6IP4 GUSB BRIX1 CCDC14 MRPS26 TTYH3 DYNLT1 GOLPH3L GPI RPS25 DBI PPP1CB PLEKHJ1 ILF3 PRELID1 METTL5 SQSTM1 POMP PGM1 LRPAP1 PHYKPL MRPL4 WDR72 GBA1 TCTN1 LTAP1 H1-2 TGFBI MFF CCND1 SERF2 COX4I1 GRINA MAPRE1 PLIN3 ATP5MC3 ATP6V1D PSMA4 SRP9 RNF128 FUCA2 RPL10A CPNE8 RASSF4 GRHPR PNCK HERC4 PDK1 NDUFS6 SLC16A3 CCL28 NME7 ZMIZ1 C19orf53 KCNIP4 NDUFA12 TMEM179B NAMPT NDUFB4 CCT6A NCOR2 GRB7 CRB3 SKAP2 HDGF IGF2BP3 LAPTM4A LRP2 ATRAID ADH5 HNRNPH1 CDKN1C EMC2 DCTN2 NDUFA5 GDI2 SLC25A37 IFIT1 MAGOHB CITED2 PLCG2 CSTPP1 AFF1 ATP1B1 SH3BP2 ACBD6 ARLN SPA17 CLTC GPR137B SLC6A8 QDPR FRZB SNX29 GUCD1 HM13 UXS1 DDX17 RPS16 PFDN5 DSP CSNK1A1 SLC25A5 TUSC1 MLEC TMED9 NUDT8 COX7A2L LARP6 GON4L CYB5A ELF3 PDZK1IP1 FAHD1 C12orf75 YIPF4 EIF2S2 GPR160 BAZ2A SCIN RBX1 SRD5A3 ARL4D PSMD8 NDUFAF8 EPS8L2 ALDH7A1 FBXO4 CFAP68 CEP290 RTL8A DMAC1 RPL39 RPS10 NFU1 SNRPG EFEMP2 DNAJC21 SLC25A3 PTTG1IP SHB FUS GPATCH4 TMX2 LRATD1 KANSL1L PHLDA2 LRRC73 UBL3 TSPAN8 YBX1 PHKA2 SPATA20 CHP1 IBTK NAXE SFSWAP SULF2 NPEPPS NME4 HS1BP3 VMP1 LAMP1 CDKN1A TIPRL EMC4 UGT3A2 ATP5MF ACADS IFT52 HNRNPU KPNB1 NOP53 TMEM38B RHOB USE1 SSBP1 VKORC1 LDHB SAC3D1 TYMP ALDH2 TMEM123 RPA3 SELENBP1 COXFA4 UBA52 ARSA SMIM26 SYNE1 GCSH SEM1 RASSF6 DSTN CCT2 GPRC5C SEC11A NABP1 TMC5 MRPS10 PLEKHA1 APIP PPFIBP1 EPHA7 GLOD4 CTSD CRYZ EWSR1 RPS19BP1 GLS TSPAN6 FOSB RIDA EIF4A1 EIF4H MAP2K2 NDUFB2 NFIA SEC61B SLC2A1 PLAAT3 MRPS18B DDR1 TMEM219 MRPL43 BORCS7 PTPRM FBXO17 PSMB3 MTG2 FGF11 FSCN1 DHX32 MTX2 TFPI2 FHL1 CLN5 HNF1B LACTB2 DMKN NCOA7 METTL26 GCC2 GIPC2 EFNA1 B4GALT4 ARFGEF3 PPP2R2A ACAA2 PROCR RACK1 SLC28A1 KBTBD11 LMAN1 MACROD2 ATF4 GET1 SMIM15 TCN2 MRPL45 RBMX CDC42EP1 EDEM2 ETHE1 DDIT4 S100A10 PPP2CB MLPH HEXB CKS1B SLC30A5 TFPI AGPAT2 YDJC PCF11 TSPAN4 SLC39A11 PFDN4 MVB12A NKAIN4 NR2F6 SPINK13 NFKBIL1 UBE2M RPS15 MRPL21 COX14 TPT1 SPCS2 PDCD6 COX6B1 DSG2 HDDC2 RPS14 RPF2 CXCL2 KIF5B S100A16 BAD RUFY3 RPS5 TNFRSF14 MTHFD1L PATJ HOXC10 HYOU1 COPS8 CDH2 REXO2 GNPAT RPS27 XXYLT1 ABHD11 OFD1 AHNAK2 MSI2 TM2D3 RARRES2 PSMC2 BROX PDZD8 PRKCI CLDN7 POLD2 VPS29 USP22 STRAP GSTA1 SLC35B1 PEMT PNISR FAM81A HMGA1 TTC3 HACD3 RAB1A COX7A2 FOXO3 DAB2 DNTTIP1 CXADR MRPL54 GLO1 ARF1 SIRPA C1S ARFGAP3 ST6GAL1 PPIF RPL28 OLFM1 STAT3 MRPS15 PPP2R1A HNRNPA1 C5orf24 SRRD DNAJB12 HSBP1 MRPS27 TMEM141 ENPEP RRAD GALK1 CDK13 SLC22A2 MAGED1 NAT14 RPL12 DPM3 LYRM4 P4HA2 PLP2 ZNHIT1 NIPSNAP1 PDE4D DDX41 MRPL3 SERPINE1 MT1X SNRNP200 PPIB BPHL PARP1 DEPP1 ASL PSMC3 LAMTOR1 PCSK1N KRT18 CREB3L3 COA3 GXYLT2 ZFYVE16 FTH1 ACLY SSRP1 RDX ANPEP PPP1R10 JUN MDH1 MT1G RIMKLB PHIP OLA1 ALOX5 RAB5IF SERTAD1 C5orf15 SELENOM IGFBP1 CCPG1 NAPSA AP1S1 FIBP FNBP1L ZC2HC1A CSNK2A1 MAPK12 CBX5 PPP1R16A P3H4 ONECUT2 ITGB8 TM4SF1 BAZ1B ARMCX2 TIMM17A REG1A ITGB5 ADGRG6 VDAC2 SLC3A2 IER3 ATP13A3 KDM4B MALSU1 ABI2 MOCS2 ANP32A EZR RPL37A KLK1 SYNE2 UGT3A1 TBL1XR1 ACSM2A ATP11A KIF12 PDGFC SLC5A3 LTBR SIL1 EIF3H PHF14 CCDC91 CYP3A5 CAV2 SF3B4 PRRC2C SCP2 TNFSF10 TAF1D AK2 ADNP PRCC CCNB1IP1 BHMT2 CHID1 NUDT5 ERGIC1 SHC2 PMPCB PAEP NDUFB10 SF3A2 PNO1 RSL1D1 DDRGK1 MACROH2A2 KDELR3 PDIA5 CCDC127 ROMO1 CDK4 RPL38 NSUN5 LSM5 WT1 CORO1B GMPPA PSMA7 SRSF1 HTRA1 JPT1 UFC1 BCL2 TSN DDOST PTS HIBADH VCF2 CD82 SPR MYL6B GTF3C6 CAND1 C19orf33 TWF1 NXPH4 LPCAT3 EIF2A UXT ALDH1A1 MAPK1 DNAJC22 ZNF292 ATP5MK PRDX2 FRMD4A ACO2 DMTN PDCD5 PAICS STUB1 LRP1 ANAPC13 ERI3 PSMG4 PRR13 BAIAP2L2 MIF FAM174C GADD45GIP1 NAP1L1 PIN4 SMG1 SMCO4 MRPL55 PA2G4 FKBP2 BICD1 PRPF6 CD151 AOC1 TRIP6 GRIN2A IMPA2 MTCH2 FBXL5 USP34 NUP58 TMEM258 MINDY2 IRX3 PSMD2 PTN DSC2 MRPL9 MMADHC GNPDA1 NAT8 MRPL13 NFKBIZ TPD52L1 SFXN1 HACL2 GALNT11 GPM6B HTATIP2 SLC25A39 ZNF638 TTC39A CAPZA2 PAWR P3H2 SRSF6 KRT10 TAF9 RAB22A ARGLU1 EIF3K PLXNB2 GATM SPATS2L CHI3L1 IAH1 MYO1C NDUFB5 NME3 RNPEP NCAM1 RPS9 TSTD1 SERPINH1 RNF114 RPL7A HES4 SMARCA4 CMBL LRRK2 SARAF KRT17 SPTBN1 TGFB1 EEF2 PURB UQCR10 MRPS16 MORN2 PGAM1 ASPH PBLD SNX7 DYNC2LI1 MYDGF ARHGEF28 TAGLN2 NAA20 VASN COX17 ATP5F1E SUMO2 CREG1 CHCHD2 SMIM29 SSR2 IGFBP5 SNRPD2 PXMP2 CTSF NBDY EPRS1 POLR2E HOXB7 DDB2 SMIM24 BKGD RSL24D1 CLGN YWHAG SIVA1 IL1RAP NUFIP2 MRPL36 RNF186 AGRN KLHL24 MRPL11 KCTD14 RNF144B MRPS18A CHCHD5 PPDPF ALKBH7 YWHAB STEAP2 LRRC41 GLMP LRMDA RPS2 RPL37 SCN9A PPP1R14C PPP1R15B MFSD2A CXCL1 ACADM RBM3 TMEM147 CDCP1 RPS3A TPMT MTHFS HNRNPF CYSTM1 LY6E PPP1R9A MIEN1 CKB BHMT PHB2 S100A1 CISD2 CDH6 ZBED3 LENG8 LPCAT1 GPX4 EHD2 SAT2 NT5C3B RPLP2 MRFAP1 CDK2AP2 SRGAP1 ZBTB20 UBE2H EIF3M EGR1 ANKLE2 MRGBP AGR2 RPS6 NCKAP1 ERH JPT2 TFG PTP4A1 KLHDC2 RPL7 AKR1C3 MRPL32 GOLT1A ST13 COX7C TUBB4B HOXA4 CES2 AK6 HMGCL RPL36 ISCA1 PWWP2A LRRC59 TMEM45A CLRN3 TMEM205 BCL7A SLC4A4 BRWD1 FRK PRKAA2 DRAM1 SOD1 ECHS1 HGD RPS19 TXN MRAS COX5A DPCD FEM1C NDUFS4 MDH2 LDAF1 EGLN3 EMG1 MPC2 COA4 EIF3D PRUNE2 MMP7 ENOSF1 GPR137 CD2AP SLC67A1 SERPINF2 SCNN1G NDFIP2 CCN1 UQCC2 NIT1 AGT TIMM10 ALDH18A1 CCNL1 STMN3 POLK RAB4A HPCAL1 C1QL1 PRDX6 GAL3ST1 CDH16 NAA38 MESP1 SSPN RAB17 ACP1 SIGIRR MYOF RNMT RNF213 ERBIN UGT2B7 TRAPPC6A ELOB CAMK2N1 GNPTG RPS27A MRPS12 CTSZ TGFA DST AADAC SORL1 EPN1 WSB2 HDAC2 GAS2L3 ERO1A SOX4 VEGFB RPS3 ZMAT1 SLC25A4 IGBP1 CSTB LMO7 PROS1 ANXA2 CPLANE1 LOX ACADVL SHC1 RTN4 NTPCR EGFR SULT1C2 PMM1 DESI2 GUK1 CCNY CNIH4 TLCD1 ZNF207 SMYD2 KHK OBSL1 CISD3 TOMM7 TUBB MICAL3 DNPH1 GUCY1B1 SCARB1 CDC42EP4 PRMT1 PPP1R3C POLR1D SNRPD3 MRPS30 C8orf82 ZBED11 RPL23 PPFIBP2 RFK RTL8C PHF10 CFAP298 RPL13A XBP1 CHCHD10 SCAND1 MISP HEBP2 FBLN1 CELF1 HMGN3 EIF3E ARV1 RPS18 NUDT22 LPGAT1 MDM4 ERRFI1 IRS2 ZNF581 TTC17 A4GALT FH MRPL22 PRKRA TM9SF2 LAMTOR5 LRRC61 NUMB GSTP1 CADM1 ARL1 TATDN1 AKAP9 TIMM13 TCEAL4 SLC44A3 PGRMC1 GOLGA8B IFNGR2 NDUFB9 HSP90B1 ATF3 RAC1 MDM2 LOXL2 CLPP SLC7A1 CLPTM1L FAH PKN2 CCT3 ATP5MC1 ATF7IP COX5B RTF2 FNIP1 ADRM1 CHD4 ANKZF1 SLC43A3 ATP6V1F DECR2 IMP4 EIF2S3 UBC PSPH SLC3A1 PPP1R3B ALDOC TRIP10 PIGC PLA1A CYP2J2 IL18 DNAJC12 RPL13 QTRT1 CAPN2 CUTA TXN2 SF3B6 ANXA13 PSMC4 AQP3 MYEOV ATP5PD UQCRB UBE2C PON2 MAL TUBA1C B9D2 COPS6 TMEM256 COL23A1 TMEM267 TRAP1 PKM BICDL2 HIPK2 ZCRB1 FOS NDUFAB1 WWC1 STK24 CHML HOXA10 G6PC3 ATP5ME FABP6 LAMA5 MMP24OS RPL27A ALKBH2 ABRACL MCTS1 B3GAT3 CIMAP1B MRPL47 RPL24 KCNK1 PRDX3 CARHSP1 IARS2 CFAP36 RBCK1 MLF2 CTNND1 ECHDC2 CAVIN3 MZT2A AHCYL1 RPS7 SRSF9 TECR SH3GL1 SAA1 RAB11A TRIM17 SUCLG1 BNIP3 MRPL51 ESRRA AHCY ADM CLDN4 PDE9A TPM4 RGS14 NR1H4 TCEA3 CCN5 IGFBP2 TIMM8B CTHRC1 RASSF7 PFDN2 BRD4 AAMP TTC14 P4HB TAX1BP3 MRPL33 CTNNA1 CKAP4 HINT2 RPL26L1 IVNS1ABP MMP1 GPBP1 UROS PMVK RPL10 NDRG1 RHOV TFAP2A ACTL6A AAMDC OLIG1 MAP7D2 SMIM7 SDC2 RO60 RPL41 PSMD1 ATXN10 PTHLH PCBP2 EBAG9 SRP14 EXOSC5 RNF187 TIMM17B AHI1 EMC6 TSKU MGLL KDSR DERL1 LGALS3 PFKP EDF1 VNN2 SPP1 ODC1 DDIT3 FNDC4 NIFK TMEM14A MGST3 SKP1 SCD GNG12 NDUFA3 PRDX1 S100A6 HIGD2A PYCR2 MKLN1 SLC25A13 CCDC124 ATP1A1 TYMS TRAF4 KRTCAP2 GORASP2 RASEF CNFN HSPA9 IL1R1 LTBP3 TMED4 VCAM1 PGRMC2 PTPRF RPL21 DLD TRIOBP PDCL3 SLC29A1 RANBP1 SEZ6L2 SLC2A3 RDH13 ARID1B EIF4B TMEM45B NDN RNF115 UHMK1 EMC10 RERG TMCO1 MICOS13 ITM2C NSA2 POLDIP2 UBL5 ADGRG1 RPL8 HAGHL CYB5R3 COG7 NELFE STEAP1 MRPS14 GALNT2 SMIM19 YBEY ETFB SAMD4B ALG5 ARPC1A AURKAIP1 NUDCD2 SNRPF FADS3 COX8A HADHB PIGP RORA MRPL23 MRPL57 RTKN TMEM54 TNRC6B FAM120AOS MFSD12 DDX39A ANG NDUFV2 EIF2D IGFBP6 SFT2D2 FOSL2 AK4 ACAT1 OST4 SERPINA6 NREP SPG7 C1R C1QBP IL6ST BOLA3 SWI5 NPM3 C20orf204 CA2 RPL18 UBE2G2 DYNC2I1 ACKR3 BARX2 SNX10 NENF ARHGEF12 MEA1 BACE2 POLR2I ERGIC3 XIAP MET GET3 PGK1 DPM1 LGALS9 SERINC2 MARCKS SHPRH SLIRP MGMT FAM229B SPINT2 NHP2 TXNDC9 MYG1 VNN1 RIT1 SCARB2 CMSS1 RPS20 HOXA7 HGF TPST2 RPL29 CALR MSRB1 IFT22 MUC1 RPL27 AIG1 MXRA7 TSPAN33 POLR2F EPS8 HKDC1 ALDH3A2 HES1 SNRNP70 DNM2 FAM174A CCDC47 ARG2 PAX2 MAFF SDHC ATP2A2 TST NOVA1 DLG1 CXCL8 ARRDC3 CRIP2 RPL35A IFT57 DNAAF5 TM7SF3 STX16 SLC47A1 SOD2 B4GALT1 MYC CITED4 THOC3 SDC1 CERS2 MT-ND2 BRI3BP CMAS AFG3L2 GGCT MRPL40 UAP1 NEDD4L TSPAN1 SLC17A4 NF1 MALL TCP1 BOD1 TMEM176A MYOCOS TRIM56 EPHX2 SH3YL1 STAP2 RNF14 RPL22L1 BTF3 APP PPP1R14B RPL17 ARMC10 HSPB1 RAD23A NT5C TMCC1 FAM131C TFF3 SMAD5 HSD11B2 PSEN2 BHLHE41 CRIM1 EIF3B KIAA1191 SUMF2 NDUFA2 SIRAL1 CFDP1 CREB5 P4HA1 TMEM14C TMEM243 RPL34
Column: 41598_2025_27699_MOESM2_ESM.csv--Unnamed_6

Paper: PMC12715252
